Source: Rummagene, which extracts columns of genes from supplementary tables. Genes are given as human symbols even where the study used another organism, and not in the table's order.

Genes (1104): DLG5, RNF166, AKR7A2, ERRFI1, DHX34, OSBPL11, RND3, B3GAT3, RELL1, TXLNB, LXN, TIFA, CCNG2, ARHGAP12, TFDP2, CD163, CA12, NECAP2, KRT23, APOE, ATP8B4, CD164, MGAM, IL20RB, HMGB2, ST8SIA1, B4GALT5, GADD45B, SIGLEC15, RBFOX3, MAP3K20, TMEM170B, IL1RAP, CCDC93, CYTIP, OTUB2, DUSP6, ZFYVE9, HCK, NFU1, CD302, NET1, MARCHF8, EAF1, SHLD2, STN1, GNS, RILPL2, ARID5B, NUDT7, SIPA1L2, MTARC2, PMEPA1, PLCG1, MAP7D2, AZIN2, C21orf91, AIF1L, ZNFX1, BCORL1, CYP1B1, HGF, CNGA4, APLP2, CCL8, IGF2R, MSL3, CLEC5A, IQSEC2, POGLUT1, TAB3, CEP170, SLC31A2, BCAT1, MITF, BST2, HEBP1, ARHGEF10L, NCK1, QKI, LENG1, THEMIS2, HES1, APC, FUCA2, UBXN11, PLAUR, ANGPT4, CCR1, DMXL2, PTPN1, ZDHHC20, PRAM1, RESF1, LONRF3, KLF3, TTC12, SLC2A4RG, OAS2, MMP28, PAFAH2, ADM, HSPB1, SLC26A6, FCAR, SVIL, PIK3C2A, RASA2, KCNQ3, ODC1, SNRK, PLAC9, MAB21L3, TUBB2A, AAK1, BACH1, NDFIP2, SLC27A4, RIPOR3, COP1, BLTP1, SERTAD1, CCDC33, ADCK1, TEC, CNR2, TLR8, MEF2A, SMAD4, B3GNT5, HERC5, CEBPD, GADD45G, SLC16A7, BCL3, TMEM71, DYNLT4, SAG, CAMKK1, PARP16, RNF125, KLF6, PRKAG2, ETHE1, TBC1D2B, SLC28A2, LGALS8, NUMB, LDHA, IGFBP6, SAMD9, PGD, SFN, VGLL4, RNASEK, OSGIN1, CMPK2, SLC38A6, BTG2, MXD1, CH25H, KIAA0513, PMAIP1, PTAFR, BAG3, SLA, SLC6A6, ARHGAP32, FLOT2, TESC, CSF1, CACNA1E, RNASE6, EEIG2, CYBRD1, SNIP1, ECHDC3, ITM2B, PINK1, IFIT2, LMOD3, COQ10B, ZNF395, KCNJ13, GIMAP2, CNDP2, PPP1R3D, NFE2, SGK1, PNPLA2, BBS4, PNPLA6, TIPARP, CAST, ACVR1B, PLAGL2, LPAR2, MYCBP2, C1RL, PPEF1, OLR1, ALCAM, SCNN1A, CDIPT, FOXO4, ISYNA1, KIFC3, SLC19A2, PAPPA2, NPL, MMP19, HSD17B1, MIMS2, ANXA5, RAB3D, ZNF503, IL10RA, TRIM21, MRAS, BCL2L15, MAPK6, LAMP1, TP53INP1, AGBL2, PDLIM7, FLI1, ITPR2, PGAP4, LYZ, SLC16A6, ALPK1, EREG, RAB44, IGFBP4, CEBPB, NFKBIZ, SETD7, GIMAP4, PECR, CASP3, BCL2L11, SQSTM1, LAT, GAS6, RPS6KC1, TENT5A, IER3, MCUB, CFL2, OSBPL2, DIAPH2, NAV3, EGFR, RNF13, OLFM1, DENND10, IVNS1ABP, SLC13A4, DHRS7, ANXA11, NAPEPLD, ZDHHC18, RAPGEF4, BNIP5, PIK3R3, MTFR1, RGS8, SUN2, H2BC18, MLX, NOD2, DOK2, BRPF3, ELL3, TENM4, PTPN12, B4GALNT1, ATF3, TSPAN5, SLCO4A1, MERTK, VPS9D1, FCHO2, FHIP1B, LYST, PLA2G4B, ANKMY2, MGST1, SYBU, UCP3, SERPINC1, TSPAN2, CD44, PPP2R2A, MXI1, MAP3K1, PAPLN, LAPTM4B, VCAN, NRGN, SLC1A5, UTP11, GBE1, ZFP36L1, MX1, F8, SNTB1, TIPE1, LRRC70, BEAN1, FGD6, UBXN8, FOSL2, FCN2, ANXA4, ABHD5, NOS2, TMEM50B, A2M, SLC49A4, CYB5R1, NECAP1, OSER1, INPP5A, SHOC1, SGSH, ATG2B, C1R, EIF4EBP1, NFIL3, AGAP1, BBC3, BTBD1, TLL1, F3, SLC35G1, HERPUD1, PPP1R15A, SNX20, RNF144B, HIPK1, F10, RGSL1, CACNG6, EMILIN2, CTSH, PHKA2, HACD2, GCNT3, SGMS1, ANG, PLK3, HK3, RNASE4, G0S2, MAML2, CALCOCO2, WWC2, PRDM1, SH3PXD2B, PELI1, ELL, HS1BP3, SYS1, ARF3, SLC18A1, BRI3, ELL2, BEST1, CHSY1, PBX3, ELOA, VAT1, THG1L, PTGS1, PFKFB4, SBNO2, PRKAB1, GAA, C9, MINDY1, RALGDS, YOD1, RAB31, CCPG1, PCK2, NCOA1, DEPTOR, PFKFB2, MTHFR, CRYBG3, CCNI, NUP42, STAT5B, SYNE2, IPO11, NATD1, CLIP1, TSKU, BNIPL, NCF4, NUAK1, FUCA1, RNF149, MFSD11, TNFSF18, OTUD1, TMEM140, SELP, PAIP2B, SP3, SLC31A1, GMFG, XPR1, ARRB2, PIAS1, ICAM1, MAFB, SSH2, FILIP1L, DENND3, SLC29A3, SEMA7A, IL1R2, REV3L, SPIC, VPS13C, TIE1, IQGAP1, EHD4, CD24, ZNF648, MYO1E, KCNQ1, SESN1, MSR1, TRIB3, TNFRSF1A, C5AR1, TNFRSF19, AMPD2, TREM1, RNF170, SFXN5, VNN1, TXNIP, ARSB, BAZ2B, IL27, DYM, DUSP2, RNF43, SQOR, ATP9A, CTSA, DGKI, S1PR1, HERC6, RIGI, FBXO34, CEBPE, RNF11, GALT, TNFSF13, SOS2, HELZ, ICAM3, MAGI1, ARRDC4, C5AR2, TBC1D24, ADORA2A, PLIN5, ARHGAP26, MIIP, CTSL, IL10, REC8, ITGB2, ZNF697, DCTPP1, NCF1, SLC38A7, PNKD, MILR1, ZSWIM6, IL15, GSTK1, B9D2, SCPEP1, TNFSF13B, GFOD2, BCL6B, USP35, PGCKA1, SMIM35, ANO10, IRF2, TNFRSF11A, LMO2, TCP11L2, TGFA, STRIP2, DIP2B, KCNJ2, SEMA6C, ABHD12, TENT4B, BIRC3, RHOH, TBC1D30, BRCA2, TSPAN14, HEXB, IRS2, GALNT11, SDS, PLEKHM3, ASCL2, RNF19A, IFI6, SERPING1, RAB3IP, CREBRF, MGAM2, FKBP15, DNASE2, TRAF3IP2, IFT81, IDS, ARG2, DUS2, PEDS1, EZH1, PITPNC1, WNT5B, OTULINL, PLXNC1, CD68, DYSF, CHMP3, F5, PPT1, ABCG1, C9orf152, FAM135A, PLK2, TLR2, LRIG3, CHIT1, EXOC6B, CD82, CCL21, S1PR5, AKAP10, GIMAP8, SLC35F6, SCAMP1, TALDO1, DVL3, TSKS, GASK1B, PLXNA2, ZYG11B, CD37, TRUB2, DNAJB13, KLHL3, TNFSF12, TNIK, MCL1, ZC3HAV1, F13A1, ABCA1, GLIS3, GAB2, GNA11, TMEM164, ADGRE3, NQO1, CHPT1, CD80, OPHN1, CYFIP1, ITGB8, LIN7A, NDEL1, ZCCHC2, STK26, TM6SF1, TRIB1, HFE, ADCY9, B2M, NFKBIA, SLC40A1, INSIG1, CERS4, PTGS2, KLHL5, RNF130, CSGALNACT2, TNFAIP3, TEN1, PDLIM5, PPARD, CTPS2, ADA, DYNLT3, CALHM2, CAPN3, KLF7, THRB, ABCA3, FOXO3, G6PD, TSPO, NT5DC2, TMEM254, TLR1, CYBB, FAM180A, ANKRD28, DNAH9, LIPA, RNF114, RIOX2, PLEKHH1, SESTD1, RAMP2, TTC13, GHSR, SSBP3, ALDH1L2, STXBP5, DDX3X, PARP8, TLR6, PTPN13, VASP, ADGRL2, ISG15, HACD4, SAT1, PIGH, PIGP, LPAR6, C18orf32, TMEM26, CASTOR2, PIGF, CDADC1, CNDP1, FNIP1, FTL, LAPTM5, SORL1, ADIPOR1, TRPM2, PRKCH, PHEX, SMIM9, GSR, DUSP1, CCM2L, GLMP, BLTP3B, IRF7, RSAD2, JMJD7, ARHGAP25, MDFI, TEAD2, TSPAN7, LCP2, CNEP1R1, SLC30A1, CCDC83, PARP9, PDXK, ARHGAP15, SMOX, STX11, VPS37B, MAP3K3, STEAP4, FURIN, P4HA1, FLVCR2, THBS1, AUH, WFS1, ZNF821, LRRK2, PXN, GPNMB, FBXL5, SMKR1, BTBD8, ATP6V1B2, USHBP1, CHRNA9, KLF15, IRF9, JARID2, ETV3, PLD3, FGGY, NCOR2, BLVRB, CADPS2, MORC3, PDE4B, STK38L, SEPTIN10, PAM, ERC1, C11orf42, NADK, LRRC75A, IGSF6, PTPRC, TBX6, NR1H3, CCRL2, NXPE3, TRAF7, ADCY4, MSRB1, NFAM1, SLC45A3, SNAI1, UTP23, HSPA12B, FCGR1A, UBR2, SRGAP1, ETS2, RASA1, PCMT1, PLBD2, RETN, TP53INP2, VPS54, MCTP1, ABHD17C, DGAT2, RBSN, TGM1, SNX33, SHISA5, MAP3K2, HNMT, PXYLP1, KLHL7, RIPK3, CTSZ, DNAI3, ABHD10, CD14, CCR2, ASAH1, SBF2, GRHL3, RIT1, MAPK13, WBP2, GRB10, WNT9A, BANK1, GPR84, ETV1, TPK1, CDC25B, ATP6V0B, NT5C2, HAAO, SLC46A2, GPBAR1, NCF2, ITPKC, ALDH2, SLC3A2, PTCH2, ARHGEF18, TRPS1, PDK1, SOCS3, HVCN1, MID1IP1, SLK, GALNT17, C19orf38, FOXN2, STXBP1, CD1D, RAB1A, CEMIP2, NCLN, OSCAR, WARS2, MYOM2, RNF217, NR1D2, C1S, PDE4D, RALGAPA2, CASK, IFI44, REEP2, RNF19B, PHLDB1, CXCL10, ASAP3, LYPLA1, GNG10, ZC3H12A, TSPAN12, SEC62, TKT, TMEM88, KDM6B, C11orf71, TBC1D8B, CRACR2A, WWP1, LONRF1, KDM4B, OLFML3, DNAJC25, TNC, NCOA2, CSF3R, MBOAT7, CMKLR2, PLCB1, NOCT, GLA, DNM1, ZDHHC7, SIRPB2, STK40, KLHL36, INPP1, STK3, PLEKHG6, SIGLEC1, NRG1, IFIH1, BTG3, LRATD1, ATP6V1G3, TMC1, H6PD, IL4R, ABTB3, GPAT3, FGFRL1, EVI2B, SLC36A1, CNOT6L, SPIDR, N4BP2L1, SENP7, NCAM1, APH1B, TGM3, ALDH4A1, DIRAS3, PRICKLE2, CCL14, GMNN, PLEKHH3, DDIT3, RNASEL, JUN, FAM111A, MSL1, C1orf56, CACNA1C, TMEM87A, SDCCAG8, STXBP2, LACTB, SLC25A40, MYO7A, RAB9A, MARCO, PGLYRP1, SLC7A7, MMP14, TNFSF9, NLRP12, EGR2, DHX58, HIF1A, P2RY2, SELL, AZU1, GPCPD1, IFIT1, RAI14, MAPK14, ZBP1, ARL5B, OSBPL1A, DAGLB, KREMEN1, ALOX5, SGPP1, LGALS3, AAGAB, RFFL, TEX26, PWWP3B, ENPP4, JDP2, TRAK1, VMP1, SLPI, SLC36A2, VDR, E2F3, CWF19L2, HSF2, CTSC, IFIT5, TRIM3, RFX2, SLC26A11, DNAH3, CTNND1, PLSCR1, TFE3, TIAM1, PRELID2, PFKFB3, DOK3, PTGR1, ADGRE5, TMEM106A, OSM, MYLIP, C19orf47, GLI1, ABCB9, DENND4A, TNFRSF1B, CDS2, MBOAT1, IRAK4, DPYD, LRP11, PLEK, ING3, DLL1, RCBTB2, GABRR3, SPRY2, QPCT, ARV1, GINM1, RUSC2, IL1A, LGR4, FHAD1, ALAS1, FAM13A, IFNGR2, RIOK3, TRANK1, TFIP11, MX2, SRGN, ACP2, TLR4, PIGA, C3orf70, SH3PXD2A, RASGEF1A, TTC39B, PDE7B, DTX3L, PDLIM1, CORO6, TPST1, MSN, UBE3C, THRA, RENBP, TMEM51, LY96, LYRM1, ARHGEF11, NFIA, WDR11, TBXAS1, TBC1D2, FAH, MCTP2, NAGK, BMX, DRC8, USP15, ANXA1, GABARAPL1, FNDC3B, ING2, TFEC, SOD2, PRKAB2, RTL5, PLOD1, LARP1B, PSTPIP1, DGKH, FN1, CC2D2A, IER5L, KLF10, TM9SF2, PLA2G4A, P2RX7, OAS1, ZFAND5, TREM2, TENM1, PNPLA8, PLBD1, ASB7, ULK1, WASHC1, FRMD3, NAGLU, SLC43A3, SLC66A1, GALC, TMEM70, MGAT4A, ARL8B, FKBP5, CITED2, SIRT1, CPD, LAX1, FAM111B, FOSL1, DDA1, TRIM72, PYROXD2, ZDHHC15, ADPGK, P2RY1, PADI4, LAPTM4A, IFIT3, AGRN, NCOA4, NHERF1, USP25, ACSL1, TDRD7, C2CD2L, TMEM92, PRKD3, SEL1L3, PHACTR1, TRIM36, MAPKAPK3, CAMK1, ELK4, PIK3IP1, SCRG1, SPHK1, GPD2, LRPAP1, CPEB4, PADI3, CKAP4, F7, BCL2L2, CD63, RPS6KA1, SLC38A2, TMEM43, CPM, TNIP3, SGK3, DCUN1D3, SRXN1, KMO, FGD1, CDS1, SH3BP2, KCTD6, MAOB, PUS7L, NFE2L2, P2RY13, TPCN2, ABCB6, ACOD1, TINAGL1, SNX24
Column: Table2.xlsx-Supp_Fig_7C-D_Baillou_et_al-Unnamed_12

Genes (1191): NOS2, HEATR5A, FILIP1L, IQGAP1, TIPE1, SNRK, ATF3, DDIT3, HGF, TREM1, DUSP1, ARHGAP32, MAFB, ELK4, NFAM1, S1PR1, PLEK, NHERF1, IL1R2, WBP2, NDFIP2, MCTP1, TET2, CACNG6, KIFC3, APLP2, TGOLN2, ALDH4A1, ASCL2, C9, KLF10, TMEM170B, TNFSF13, ERC1, FUCA2, RNF130, KCNQ3, RPGR, PAPLN, SORL1, THRA, GNG10, KDM4B, SVIL, CMPK2, MAOA, SBNO2, FOSL2, AGAP1, FOXO3, ZNF821, ARHGAP26, AAK1, LYST, SLC16A6, C11orf42, HFE, ZFYVE9, CACNA1E, LY96, PLIN5, BTBD1, C3orf70, SENP7, MGAT4A, MYCBP2, PLAUR, ANXA1, KCNJ13, ITM2B, OTUB2, SERPINC1, PTCH2, NCAM1, MSR1, DLL1, HACD4, DCUN1D3, ADA, SLC16A1, DGKH, LACTB, GFOD2, RAB3IP, ELL2, XPR1, ATP6V1B2, SMKR1, F7, RALGDS, MAPK4, IFIT2, MAP7D2, SLC26A6, SETD7, ARHGEF18, GPNMB, ISG15, JARID2, LRRC75A, IRF2, TFE3, STRIP2, HVCN1, ARL8B, RNASE6, GCNT3, LILRA6, GMNN, LYRM1, PDLIM5, STK26, IL1A, ZNFX1, B3GNT5, C5AR2, NDEL1, PECR, CCL21, GIMAP1, EVI2B, MCL1, OAS1, USHBP1, SERPING1, SUN2, SHISA5, GAS6, ADPGK, PFKFB3, IGFBP4, SLCO4A1, TRIM3, CCPG1, HNMT, MYH10, PFKFB4, NPL, GALC, IL10, SCPEP1, MRAS, PITPNC1, VPS54, PSTPIP1, ARRDC4, MX2, ABCA1, NUP42, WFS1, TNFRSF1B, ETS2, CRYBG3, TREM2, SGPP1, FLOT2, LRRC70, SIGLEC1, VPS13C, SOS2, MSN, TNFAIP3, KLHL7, TIAM1, UTP11, TRIB1, MUC19, USP25, SLC31A1, NXPE3, VPS9D1, LAMP1, STXBP5, PDE7B, NR1D2, IFNGR2, S1PR5, MAML2, ABHD10, GRHL3, HCK, BLVRB, RIPK3, AKAP13, SLC26A11, SP3, HERC5, FKBP15, LGALS3, HSD17B1, NAGLU, CD1D, SIGLEC15, TEAD2, TRANK1, IRF7, IL18BP, BTG3, ADGRL2, FOSL1, DVL3, PGAP4, TBC1D8B, LAPTM4B, DNAH9, SLC25A37, TSPAN14, IER3, PLBD1, ULK1, CDRT4, RNF19A, TGM1, ADCY4, GLMP, SPIC, NCOA4, VAT1, TLR8, SMAD4, IVNS1ABP, NT5DC2, B4GALT5, MYOM2, TMEM88, TBC1D2, ZEB2, RNF217, LOC400499, KLF3, NOCT, PFKFB2, USP35, FAM111A, VGLL4, CPD, SERTAD1, FCN2, PTPN13, CD46, ATP6V0C, CNR2, RTL5, RIGI, MDFI, RSAD2, LMOD3, FAM111B, C16orf54, TNC, TRIM21, TAB3, PTAFR, PMEPA1, MIMS2, H2BW2, MCUB, RALGAPA2, SIGLEC14, SEL1L3, LAIR1, ZDHHC18, STX11, GK, P2RX7, PIGH, BCL3, SESTD1, ARHGAP15, FGD6, TPCN2, PDK1, IER5L, ZFP36L1, CCL14, CCRL2, CASK, PAFAH2, OTULINL, SDS, SEC62, NUAK1, PPP1R15A, PRICKLE2, RAB1A, NADK, CEBPB, LRIG3, SLC49A4, SLC18A1, PLXNC1, MSRB1, SAG, CHSY1, AGRN, PIK3C2A, ABCB9, ARHGEF11, H6PD, MARCO, GLIS3, EREG, MBOAT1, ALAS1, MAPKAPK3, ETV3, MCTP2, HSPA1A, MAP3K1, RNF213, BANK1, RAB9A, ATXN3, LRP11, IFT81, TMEM26, CDS2, LAX1, CHRNA9, USP32, TRUB2, C2CD2L, CD63, RIOK3, TMEM187, SYS1, DOK2, MIA2, KLF7, NT5C2, GPCPD1, SLC31A2, GALNT17, B9D2, SIGLEC5, SLC30A1, HSPA12B, EXOC6B, CNGA4, SRGN, SFN, TSPAN16, HK3, ROGDI, A2M, SYNE2, SLC38A6, LYPLA1, HLA-A, SLC35F6, HIF1A, PPT1, OLFML3, BAZ2B, SLC38A2, HSF2, RELL1, CD82, FTCDNL1, RASA1, ANKMY2, SOCS3, E2F3, UBR2, SLC45A3, BRCA2, SLC28A2, ACVR1B, TINAGL1, SELL, CTSC, HELZ, ELL, MTARC2, SNAI1, ITPR2, C18orf32, HSPB1, CTSA, GAB2, ARG2, F10, CREBRF, SIRPB2, ITPKC, FAH, GAA, RIT1, RBFOX3, LIN7A, CA12, PIK3R3, GIMAP8, TDRD7, LMO2, TFDP2, GLI1, CLIP1, OLR1, SPIDR, CDIPT, ATP8B4, TIMP2, NCF1, DCTPP1, LCP2, STK3, GRB10, SHLD2, PXYLP1, PDXK, RIOX2, AIF1L, RNF170, OSGIN1, PLA2G4A, LARP1B, ALPK1, TGM3, SLC13A4, NUMB, PARP9, RAB44, DHX58, RUSC2, PPEF1, SEMA7A, BNIPL, SIRPA, WASHC1, PLCXD1, TMEM164, MSL3, FTL, MAB21L3, QKI, SLC46A2, STBD1, UBXN8, SRXN1, ICAM3, CCM2L, TNFSF18, RNF149, TMBIM1, ZCCHC2, CYBRD1, IGF2R, RIPOR3, PXN, TBC1D30, DPYD, PLD3, PTPN12, LRATD1, ANXA5, CYB5R1, PLSCR1, PNKD, PRKD3, JMJD7, F3, LAPTM5, DNAH3, SQSTM1, NFKBIZ, CITED2, TSKS, SGSH, SFXN5, CCDC83, OSBPL11, RAMP2, SMIM9, TSPO, ZSCAN2, SLC3A2, PLBD2, SLC7A7, TSKU, CEBPE, VCAN, TFIP11, ABCA3, CD55, STXBP1, RBSN, SH3BGRL, CSF3R, JUN, COQ10B, OSER1, SNIP1, CD302, BCL6B, ANXA11, NR1H3, ARHGAP25, INPP1, PARP8, KDM6B, PPP1R3D, BNIP5, TRAF3IP2, HEXB, ANO10, BST2, VPS37B, NAV3, GLA, BMX, G6PD, RASEF, RND3, IDS, LPAR2, ABCG1, CCNI, SLC40A1, CYFIP1, PLK3, PLAGL2, HERC6, EEIG2, LYZ, ZDHHC20, ADGRE5, UCP3, SPHK1, CEP170, RFFL, C1R, TNFSF12, BLTP1, PELI1, ZDHHC7, NCF4, AKR7L, PWWP3B, TNFRSF8, DYM, IFIT5, FGFRL1, H2BC18, TMEM106A, BBC3, LRRK2, SOD2, SGK1, PRKAB2, SCAMP1, CHIT1, MAP3K20, CC2D2A, SAT1, MID1IP1, TXNIP, PINK1, TNIK, ING2, BTG2, HAAO, F8, TBX6, CD163, LONRF3, NFE2, RHOH, DIP2B, RFX2, MAPK14, ANGPT4, KMO, CD36, TFEC, PEDS1, TCP11L2, FGGY, ETV1, DOK3, NAGK, RNF125, RASGEF1A, TSPAN5, MAP3K2, RILPL2, TLR2, DYNLT4, PNPLA6, AAGAB, SYBU, SMOX, DNAJC25, CSGALNACT2, CASP3, SLC35G1, NFE2L2, FURIN, GGT1, ZDHHC15, BCL2L15, TMC1, ZSWIM6, CDS1, ZNF697, TNIP3, CCZ1, PARP16, PLAC9, TXLNB, RGS8, TMEM71, PAM, QPCT, AUH, TMEM37, MEF2A, ELL3, IFIT3, GSTK1, ASAH1, STEAP4, LXN, FLI1, ECHDC3, RAPGEF4, KLHL36, NFIL3, ITGB8, OSCAR, RNASEK, INPP5A, MTFR1, CYTIP, LIPA, EAF1, CTSZ, CASTOR2, CCNG2, ABHD5, NFKBIA, SLC1A5, WDR11, TRIB3, GIMAP2, WNT5B, DLG5, BCL2L11, CNEP1R1, TKT, PIK3IP1, TNFRSF1A, SEMA6C, CREM, YOD1, TIFA, RNF19B, GPBAR1, NET1, MGAM, PPARD, IL15, FCN1, IPO11, ACSL1, ITGB2, IL4R, APOL3, MX1, ADGRE3, FAM135A, ST6GALNAC6, SLC43A3, GINM1, TUBB2A, FLVCR2, CCL15, CKAP4, IL27, GHSR, TSPAN2, BEAN1, TSPAN7, RENBP, CD164, TEX26, LRPAP1, NRG1, TRPM2, C1orf56, PGCKA1, RNF114, PDE4D, MSL1, HERPUD1, LGALS8, AGBL2, ARHGEF10L, ZNF503, SESN1, ISYNA1, PTPN1, CEBPD, ADGRE2, FCGR2B, RASA2, SIPA1L2, DUSP2, NECAP2, LAT, ANKRD28, MINDY1, FCAR, TACC3, CDC25B, TPK1, CHMP3, DGKI, TSPAN12, TMEM254, MERTK, PGD, COP1, CEMIP2, NAPEPLD, TMEM51, ABTB3, LAPTM4A, RAI14, TNFRSF10A, EMILIN2, DNM1, CRACR2A, LONRF1, IFI44, DYNLT3, CASP4, VAMP3, FN1, IL20RB, MXI1, RESF1, MAOB, CCDC93, P2RY13, RAB3D, CAST, TIE1, ABHD12, TTC13, B4GALNT1, SLC16A7, MMP28, TTC39B, SLC36A1, MGST1, SLC25A51, PDLIM1, ALOX5, TUT7, CAPN3, PLCB1, PYROXD2, C9orf152, DUSP6, SLC38A7, IL10RA, MORC3, IFIT1, ZFAND5, NCF2, NCOR2, CAMKK1, PTGR1, ADORA2A, CD68, DGAT2, PIGF, MLX, C1RL, SHOC1, THEMIS2, CSF1, ARHGAP12, ERRFI1, TBC1D2B, NCOA2, SMIM35, RNF43, C1S, TMEM87A, MMP14, FHAD1, CERS4, GIMAP4, MCMDC2, FRMD3, MYO1E, TLR1, CD14, TRPS1, LPAR6, RNF13, STAT5B, THBS1, PLCG1, HES1, SLC36A2, DHRS7, PDLIM7, ETHE1, TENM1, MIEF1, SLC6A6, TP53INP2, KLHL5, SLK, BCAT1, POGLUT1, SAMD9, ZC3HAV1, VNN2, TP53INP1, OLFM1, FKBP5, IRF9, PHKA2, CNDP2, DENND4A, SIRT1, PYHIN1, FAM180A, ACP2, CLEC5A, PIAS1, CDH23, ELOA, FHIP1B, DNAJB13, N4BP2L1, BLTP3B, DMXL2, MTHFR, CD44, TLR6, CCDC33, BAG3, AZU1, IRS2, ICAM1, SLC2A4RG, CCR2, KCNJ2, TLR4, SH2D6, BMP8B, RAB31, CTSH, CYP1B1, OSM, CNOT6L, GNS, UTP23, PHACTR1, ATP6V0B, BTBD8, AMPD2, TMEM50B, BRI3, IQSEC2, ADCK1, PRKAG2, SCNN1A, CWF19L2, ADGRE1, MAPK13, ALCAM, APOE, ZYG11B, GADD45G, NCLN, NOD2, P4HA1, HS1BP3, EIF4EBP1, NLRP12, WNT9A, MAGI1, ALDH1L2, RPS6KA1, TRIM36, OSBPL2, FOXO4, IGFBP6, STK40, SLPI, MILR1, TENT4B, SLC66A1, DHX34, SCUBE2, IRAK4, SQOR, AGTRAP, APC, BBS4, OPHN1, IL1RAP, EHD4, IFIH1, DRC8, PRKCH, CAMK1, PNPLA8, REEP2, LENG1, P2RY1, FBXO34, SCRG1, DDX3X, ATG2B, MYLIP, CTSL, SH3PXD2A, RSPH10B, TNFRSF11A, GPM6B, PRELID2, MGAM2, SNX20, TMEM43, FGD1, DAGLB, ARF3, C5AR1, SLC27A4, TNFRSF19, DIAPH2, FCHO2, PNPLA2, ASB7, S100A13, MITF, NUDT7, IFI6, PLEKHH1, FCGR1A, FNDC3B, SGMS1, WASHC2A, DDA1, MMP19, CASP12, TMEM140, GASK1B, C11orf71, NFU1, DIRAS3, CXCL10, TENT5A, HMGB2, B2M, CD80, ABHD17C, CALHM2, SLC19A2, PCMT1, CNDP1, F5, TM6SF1, ODC1, MIIP, TLL1, PRKAB1, DTX3L, TM9SF2, PADI3, P2RY2, VNN1, KLF6, ATP9A, GABRR3, PLOD1, CXCR2, PGLYRP1, SLA, DYSF, PTGS2, SEPTIN10, PUS7L, ING3, SDCCAG8, GBE1, PLK2, MXD1, SH3BP2, KCNQ1, GARIN4, MAPK6, IGSF6, PHLDB1, LGR4, TENM4, G0S2, SRGAP1, RPS6KC1, STK38L, REC8, CACNA1C, SH3PXD2B, KIAA0513, PLEKHG6, VMP1, CALCOCO2, BIRC3, DENND10, SLC25A40, PAPPA2, ANXA4, CFL2, CPEB4, OSBPL1A, OTUD1, EGFR, TNFSF13B, ANG, CHPT1, WARS2, AZIN2, TALDO1, BCORL1, FAM13A, NRGN, GABARAPL1, KCTD6, GADD45B, EGR2, ZNF648, MBOAT7, PTPRC, ARID5B, ACOD1, MYO7A, KLHL3, BACH1, CTNND1, GMFG, CCR1, PRDM1, GSR, PLA2G4B, C19orf47, PMAIP1, RNF166, GPAT3, ZBP1, TBC1D16, INSIG1, IL1B, TEC, ASAP3, PIGP, PLEKHH3, AKAP10, TMEM70, RNF11, FOXN2, MAP3K3, CORO6, USP15, ADCY9, CYP4F2, PLEKHM3, CDADC1, DUS2, CADPS2, F13A1, RNASEL, CPM, TBC1D24, FUCA1, ALDH2, TMEM92, C19orf38, DNAI3, C21orf91, GALT, DNASE2, OAS2, TIPARP, CLEC4E, RGSL1, ARL5B, CYBB, DENND3, NCK1, WWC2, KRT23, FBXL5, GPR84, SELP, ARV1, RAB11FIP1, HIPK1, NFIA, SPRY2, GALNT11, WWP1, SGK3, CD24, TESC, ARSB, PIGA, ZNF395, APH1B, RETN, PHEX, ADIPOR1, GNA11, CTPS2, LDHA, CH25H, KLF15, BCL2L2, ARRB2, MARCHF8, SNX24, SNX33, EZH1, NQO1, TRIM72, SIRPB1, PAIP2B, PDE4B, ADM, SSH2, TEN1, RNASE4, DEPTOR, B3GAT3, ABCB6, CCL8, CMKLR2, TRAF7, TNFSF9, VDR, BRPF3, PPP2R2A, ENPP4, ATP6V1G3, SSBP3, KREMEN1, ZC3H12A, FNIP1, NATD1, VASP, HEBP1, SLC29A3, PRAM1, UBXN11, PBX3, SNTB1, SBF2, UBE3C, REV3L, PLXNA2, JDP2, NCOA1, PCK2, STN1, CD37, RNF144B, PTGS1, GPD2, NECAP1, PADI4, TPST1, HACD2, BEST1, NUDT4, MFSD11, STXBP2, RCBTB2, TRAK1, HCAR2, ST8SIA1, TGFA, THRB, TTC12, THG1L, TBXAS1
Column: Table2.xlsx-Supp_Fig_7C-D_Baillou_et_al-Unnamed_13

Genes (369): ACTG1, ATF7IP2, ST3GAL5, MDK, JAZF1, ENAH, GAB2, SLC8A1, FHL1, LY86, ADORA3, RNH1, TNFSF13B, RAB32, CTTNBP2NL, PRKCQ, DTX4, ANPEP, HDAC7, WDFY4, RASA1, HMGB2, CACFD1, SSR1, SPECC1, GHDC, DIPK2A, ATP5MC1, ATF5, PIK3R6, SNTB2, IRAK2, CXCR3, VPS26B, SGK1, GPR35, CAMK1D, XIRP2, TBC1D10C, MVB12B, PLCXD2, DNASE1L3, ISOC1, GOT2, SLAMF8, PACSIN1, FGD2, CADM1, RBBP8, FSD1L, SELENOI, SDF2L1, HMGA1, PSAP, MED7, SLC2A13, METTL26, EXOC6B, PLEKHO2, LHPP, ARL11, SHTN1, BIN1, TUBB6, C8orf34, PLVAP, ZNF800, DUSP10, TPD52, CTTNBP2, UPK3A, FAR2, GRAP2, PAK1, CSGALNACT2, CLN8, NCEH1, ODF2, FAM241A, CD5, TIFAB, LGMN, MRPL30, ELOVL6, BLK, SLC8B1, SAMD12, ITSN2, FLOT2, GDPD5, CLNK, PLEK, STIMATE, MFNG, PI4K2A, CARM1, SCIMP, FNBP1L, CACNA2D1, SNX16, RAB33B, FUNDC1, WDR59, ACOT7, PHLPP1, ME1, CACNB4, MAP4K3, PITPNA, ARHGAP18, HS3ST1, TYMS, CDV3, PIK3R5, NCOA7, GNA15, LRRC1, ALAD, ADGRA3, KIAA0930, TEX9, ST18, CDC42BPA, LY75, ABL2, SLC25A17, ABHD11, PNPO, PLEKHO1, SAV1, COMMD10, FGF11, ITK, TMEM156, GNA14, CHST11, AQP11, LRRFIP2, BCL6, EVL, CENPP, NCOA1, RUBCNL, OSBPL3, PKP4, QTMAN, PPP1R14A, CD40, TBC1D2B, NPR3, ATXN1, ARHGAP22, ANGEL1, STX6, PDE7B, STEAP3, PLXNB1, FADS2, ATP9A, TTC21B, S100A11, STX2, MTFR2, NRIP1, PIK3CB, SETBP1, ITPRIPL1, CLEC7A, EBI3, GCNT1, DHRS11, NSMAF, PKIB, MPEG1, CD226, SAMTOR, SLC6A12, ADGB, ENOSF1, HNRNPLL, UBASH3B, DPP10, FOSB, F5, ARHGAP26, TRAF1, BRI3BP, GPR157, COQ8A, KLF2, HAVCR2, TMEM238, SLC25A40, GM2A, GRAMD2B, SUSD3, ETS1, PLCB4, SNX22, CEP112, SOAT1, PHACTR4, TTC28, NQO2, FAM174A, ST7, P2RY12, CERT1, MYO1F, IL6ST, CHCHD5, STON2, SLC16A3, NUDT16L1, PIK3CG, RAB11A, PSMB9, ERI1, ZDHHC23, GSTO1, TOX, SPRED1, TCTN2, DENND1B, ATP6V0A2, ZNF652, NCKAP5, XCR1, LGALS1, TIPE2, C2CD2, PPM1M, MPP7, HIP1R, MRPL44, ITGA2, EHF, CALM3, ACSF3, LRRC18, RALA, CERS6, RAMP1, NPM3, ARAP3, SIRAL2, B4GALT6, TMEM35B, MAN1C1, MXI1, NEBL, RAC3, ATG16L1, ASNS, ANKRD37, LDLRAD4, VOPP1, ID2, USP18, LYZ, RAB11FIP4, SLC6A6, SLC22A15, ABHD12, N4BP2L1, TAP1, FAM167A, TMEM120B, PDE4B, HLA-DOB, GCA, SORBS2, MFHAS1, AGTPBP1, SNX3, MBP, MYO9A, EEF2K, SRI, STK3, PPA1, GLO1, KCNA3, RAB7B, SLAMF7, RBM12B, CPNE3, PARVG, HIPK3, NOCT, TGFBI, ZNF366, CCDC117, RASGRP1, RUVBL1, HPS4, PRKX, CNNM4, TNFRSF11A, DCUN1D5, TOR3A, GSAP, RCAN3, MGST3, NCAPG2, MSRB2, RGS10, AKT3, PLEKHA7, PLA2G12A, MB21D2, PLPP1, CCDC28B, NCAPH, IFNGR1, SLCO3A1, VASH1, NFATC2, USP6NL, SERPINB8, STMN1, DOP1B, B4GALT5, IL21R, ITGA1, RAB30, CD34, FAM185A, AIG1, PPM1J, STX3, GCSAM, DOK6, KCTD9, TNS3, ARPIN, TMEM65, PIM1, APIP, SLC9A9, AMZ2, LIMK1, ENTPD4, GNAI1, RHPN2, THYN1, RNF150, ADAM8, NFIL3, XKR6, BSPRY, ADAP2, BATF3, DDR2, NLRP3, TG, MFSD6, BAIAP2L1, NRROS, ATL1, PRKG1, UBN2, C1orf54, PHTF1, CD1D, MBOAT1, DACH1, UTRN, JUP
Column: Table2.xlsx-Supp_Fig_7C-D_Baillou_et_al-Unnamed_15

Genes (379): KLF2, USP6NL, CD226, MYO1F, MED7, SLAMF8, VNN2, TAP1, C2CD2, F5, NEBL, PARVG, MXI1, SLC6A6, NUDT16L1, TNFRSF11A, NCKAP5, MDK, RAB7B, CADM1, NRROS, STX6, DACH1, LDLRAD4, ENOSF1, ABHD11, CDC42BPA, PRKCQ, ANGEL1, AMZ2, PNPO, FAM167A, C8orf34, CCDC28B, GAB2, MBP, ADGB, ARAP3, S100A11, EEF2K, FLOT2, HS3ST1, TGFBI, ETS1, TMEM238, BAIAP2L1, KCNA3, ID2, RUVBL1, COQ8A, ZNF652, RALA, CD34, CENPP, FAM185A, ZDHHC23, LRRC18, PLEK, CALM3, LHPP, MTFR2, NPR3, GRAP2, FADS2, WDFY4, GRAMD2B, TMEM156, CD5, STX2, PDE4B, ST7, MFSD6, PLEKHO2, MRPL30, QTMAN, ATP6V0A2, RUBCNL, TTC21B, ITPRIPL1, CHCHD5, BLK, SSR1, PPM1M, IFNGR1, GHDC, TOX, LGMN, ACOT7, SUSD3, SORBS2, APIP, STEAP3, IRAK2, ACSF3, ACTG1, PIK3CG, EHF, TOR3A, USP18, GOT2, CD55, PDE7B, PLCB4, SOAT1, DCUN1D5, COMMD10, GNA15, ELOVL6, CLNK, UBL3, PLPP1, TMEM65, NCEH1, ITK, EVL, RAB32, DPP10, GDPD5, HMGB2, SETBP1, ITGA1, GPR157, SNTB2, ENTPD4, PLA2G12A, TUBB6, PRKG1, NFATC2, SLC9A9, VOPP1, SERPINB8, PI4K2A, WDR59, ALAD, CERT1, IL6ST, GSTO1, STON2, ARHGAP26, GNA14, DOP1B, ATP5MC1, PKIB, LRRC1, HAVCR2, PKP4, XKR6, PSAP, LIMK1, LY86, STX3, JUP, SLC6A12, HLA-DOB, GM2A, RAB11A, ARPIN, ATXN1, ADAM8, RNH1, TBC1D10C, CPNE3, RASGRP1, DENND1B, HMGA1, SNX3, CACFD1, SGK1, MPP7, THYN1, ATL1, LRRFIP2, DNASE1L3, TNS3, AIG1, SNX16, XIRP2, SLC25A17, DUSP10, SPECC1, N4BP2L1, TTC28, PLVAP, CD1D, HIPK3, CACNA2D1, BASP1, CHST11, EBI3, METTL26, SAMTOR, CLN8, GCSAM, OSBPL3, PLEKHO1, PPA1, CXCL16, HPS4, SNX22, PSMB9, SIRAL2, MAP4K3, HIP1R, FOSB, BIN1, CTTNBP2NL, ATF7IP2, AGTPBP1, ITSN2, BSPRY, RNF150, CD40, PPP1R14A, PRKX, MFNG, DDR2, ME1, UBN2, HNRNPLL, PHLPP1, BCL6, NSMAF, CEP112, NPM3, CXCR3, FAM241A, ADORA3, MYO9A, GCA, STK3, ABHD12, RAB30, STIMATE, UTRN, NLRP3, FHL1, PIK3CB, ADAP2, TBC1D2B, SLC22A15, DHRS11, RAC3, PLEKHA7, PHACTR4, APOBEC3H, PAK1, DOK6, MVB12B, FUNDC1, SLC8A1, NCOA1, LGALS1, XCR1, CTTNBP2, RAB33B, STMN1, ST18, CCDC117, CARM1, CACNB4, MGST3, ARL11, JAZF1, CAMK1D, EXOC6B, MBOAT1, DIPK2A, NOCT, SDF2L1, PLCXD2, PIK3R6, NCAPH, SLC2A13, ADGRA3, BATF3, AQP11, SLC16A3, TIFAB, RAMP1, B4GALT6, SELENOI, RHPN2, RCAN3, RAB11FIP4, CLIP2, ATP9A, C1orf54, CERS6, MB21D2, TMEM120B, B4GALT5, ZNF366, SLC8B1, UBASH3B, RASA1, ST3GAL5, TPD52, MAN1C1, FGF11, ANKRD37, VPS26B, VASH1, PIM1, MSRB2, TEX9, CDV3, UPK3A, HDAC7, ASNS, ODF2, GNAI1, GPR35, SLCO3A1, NQO2, CSGALNACT2, TNFSF13B, SCIMP, DTX4, TIPE2, SAV1, ENAH, RGS3, ERI1, PIK3R5, TYMS, ARHGAP22, ARHGAP18, SHTN1, BRI3BP, COBL, PACSIN1, TRAF1, CHST6, CLEC7A, GSAP, MRPL44, FGD2, ANPEP, P2RY12, NFIL3, RBBP8, FNBP1L, SRI, PPM1J, ISOC1, FSD1L, TMEM35B, SLAMF7, RBM12B, CNNM4, FAR2, ITGA2, RGS10, FAM174A, MPEG1, PITPNA, PHTF1, GCNT1, LYZ, NRIP1, IL21R, AKT3, MFHAS1, SAMD12, LY75, PLXNB1, ATF5, SLC25A40, TCTN2, ATG16L1, SPRED1, KCTD9, ZNF800, TG, ABL2, NCAPG2, GLO1, NCOA7, KIAA0930
Column: Table2.xlsx-Supp_Fig_7C-D_Baillou_et_al-Unnamed_16

Genes (381): PRRG4, TGFB1, DENND11, YBX3, LAT2, ADAM28, CCNG2, EFHD2, NUMB, ANXA4, FGF11, CASP1, GFRA2, HLA-DOB, GSAP, STK39, POLD4, CRYBG1, RARA, TYROBP, SYTL1, CFP, ATF3, NCKAP5, PLVAP, GMFG, S100A11, AREG, KCP, SLC6A6, CTTNBP2NL, JUNB, FRMD4B, TIMP1, CAPN2, PKIB, EPAS1, HSPB1, NIBAN2, STON2, CEBPD, PEAK1, IRAK2, BCAR3, C5AR1, PPFIBP2, TPST1, NFAM1, IL13RA1, KCNAB2, MKNK1, CD200R1, SQOR, LPIN1, SLCO3A1, ODC1, PADI2, DAGLB, GRB10, PTPN22, EEF2K, ADAMTSL4, PTCH1, FCHO2, NFATC2, TMEM223, SELENON, S100A6, CEP112, HLA-DRA, PHACTR1, SLC8A1, CXCR4, ASAP2, STEAP3, PARVG, PDE4A, AAGAB, FHL1, TRIB1, SPI1, MTURN, LIMK1, FGD2, LMNA, GK5, RELT, SNX20, SPINT2, ARHGAP22, ATP8B4, CLIC2, GABBR1, MRTFB, CIITA, TMEM273, CD74, KLF10, KLF9, CD207, PKM, ADGB, RASGRP4, DPY19L3, VASH1, TBXAS1, ACVRL1, SYNE2, CEBPB, SLC31A1, SNX24, NAPSA, SFXN3, CADM1, TNFRSF1A, SMAD3, RELL1, ARPIN, SLC6A9, FNDC3B, JDP2, ALOX5AP, CD80, PDE4D, OTULINL, BAG3, RGCC, MYO1E, MCU, NR4A2, FGR, PLXDC2, DPYSL2, NINJ1, DOP1B, PDE7B, PRR5, ADRB2, CD63, KLF2, CYP2S1, CD1D, ITGB2, XG, TFEB, NCOA7, CATSPERG, ITGA5, PAK1, TBC1D9, PBX4, DACH1, TMEM144, PARVB, MOV10, PSAP, SLC7A7, TM6SF1, PLD1, ITPRID2, ITGAM, DENND4A, BAIAP2, ICAM1, MYO1F, CTSZ, MTFR1, SULF2, ST7, TMEM156, IDH3A, GPR137B, TIPE2, CHST11, NCF2, ARHGAP9, PCNX1, RPS6KA2, BCL2A1, DUSP12, ANXA1, TBC1D2B, ALDH2, PLAUR, KIAA0930, RHOB, RBPJ, PAM, RNF125, ABCC1, PTGR1, MIMS2, TEC, AHI1, SORBS2, LFNG, PER1, LPCAT1, RIN3, ABCA9, TENT5C, RAB11FIP4, TNS3, ZYX, LPCAT2, SPON2, RHOC, NDRG2, BIRC3, NKG7, GLUD1, DHRS11, ADAM8, GLB1, MS4A2, S100A10, CD40, RBPMS, FCRLA, SOAT1, CTNND1, LY86, PLXND1, IPCEF1, PTPRO, RP2, PSTPIP1, AMPD3, AHRR, PRKAG2, PPEF2, DAPK2, ATXN1, BIN1, SLAMF9, SGK3, CD83, RNF144B, PITPNC1, PIK3R6, PTAFR, MAP3K9, S100A4, ANXA2, EHD4, DGKG, CYSLTR2, SNTB2, EPB41L2, DAGLA, RASA2, CYFIP1, PLB1, FOS, TUBA1A, CALM2, LIPA, SAMD9, CAVIN3, LCP2, CHSY1, DEPDC7, LPXN, SASH1, SLC2A13, FCER1A, RHOQ, PLEKHO2, MRC2, IGF2BP3, RAMP2, SYNGR2, RGS10, LYZ, SLC22A15, ITPK1, PLGRKT, ATP2B1, GM2A, NHSL1, IFI30, ABCA6, VASP, SHTN1, HTR4, TXNIP, ABR, TNFSF13B, PPM1J, RGS19, SMPD2, C19orf38, MFSD6, TLR2, CDC42BPA, PLCD1, C1orf53, IL2RG, PLXNB2, CPT1A, GGCT, AHR, PNP, DEPTOR, MRPS6, MBOAT2, SYTL3, POU2F2, GAB2, NOCT, PRDX6, RAMP1, TNS1, NADSYN1, HDAC7, LMO2, SERPINB1, ACOT7, MSN, PSD3, ARHGAP26, TNFSF8, LRMDA, ARHGAP10, TRAK1, TNFRSF1B, PIK3CB, CEP192, CSGALNACT2, SVIL, LGALS8, CD244, PBX3, TIAM1, CD58, FNBP1L, IRAK3, FAM13A, CRYBG3, NOD1, NFKBIA, TLR4, SLC7A11, MB21D2, TVP23A, TMSB10, CASS4, LGALS1, SHFL, BCAT1, HIPK2, PHACTR2, SGK1, DBNDD2, B3GNT3, GLIPR2, NIBAN1, SESTD1, PRAM1, TMEM150B, SLC39A8, IQCE, CD9, MMP25, CDC42EP4, ZC3H12D, RFTN1, ARHGEF10L, B4GALT4, CSF1R, DTX4, IGSF6, PYCARD, RAB32, NLRP3, CREB5, GALNT3, VIM, CD86, ALCAM, CHPT1
Column: Table2.xlsx-Supp_Fig_7C-D_Baillou_et_al-Unnamed_18

Genes (404): SLC7A7, NOD1, PRKAG2, FCHO2, TYROBP, MSN, CD200R1, TM6SF1, RARA, GGCT, CXCR4, PAM, NR4A2, PTGR1, AHR, SELENON, NFKBIA, AHRR, RASGRP4, RGS19, HDAC7, AGTRAP, TUBA1A, SLAMF9, ANXA4, ANXA1, LGALS1, GRB10, XG, TIAM1, CD40, PLCD1, AHNAK, GLUD1, EPAS1, RNF144B, FGR, MTURN, TRIB1, CEBPD, LIPA, SFXN3, DUSP12, BIRC3, CASP1, MRPS6, LMO2, ACOT7, SNX24, ITPRID2, RBPMS, HLA-DRA, ITGAM, DEPDC7, LMNA, CD74, NINJ1, CD80, CYSLTR2, FHL1, STK39, TNFRSF1B, PLB1, PADI2, PLAUR, LAT2, RHOQ, COBL, DTX4, DAPK2, STON2, CTTNBP2NL, PRR5, ADRB2, CYFIP1, PDE7B, TBC1D2B, IDH3A, PRAM1, PLXND1, FNDC3B, ANXA2, CASP4, TLR2, GFRA2, CFP, CD1D, TBC1D9, ARHGAP10, POU2F2, CRYBG1, PLEKHO2, EFHD2, DPYSL2, SMAD3, TNS3, SPI1, SLC31A1, PSD3, ZYX, NKG7, B4GALT4, ADAMTSL4, ICAM1, PIK3R6, RAB32, FGD2, NADSYN1, LRMDA, PRRG4, SORBS2, HLA-DOB, HIPK2, S100A11, KLF10, KCNAB2, PTPRO, GSAP, PNP, MRTFB, TMEM156, MB21D2, NIBAN2, B3GNT3, FCGR3A, ODC1, SLC6A9, SVIL, MYO1F, SPINT2, DHRS11, CD244, PHACTR1, CEBPB, EEF2K, TVP23A, CHSY1, RHOB, S100A6, TNFSF8, PPFIBP2, RFTN1, PPEF2, PITPNC1, HCST, SHTN1, BAIAP2, LAD1, CPT1A, S100A4, SGK3, ARHGEF10L, C1orf53, RAMP1, GIMAP5, LYZ, NFATC2, PER1, PARVB, C19orf38, NLRP3, DEPTOR, GMFG, HLA-DQB1, AREG, CEP192, RAB11FIP4, FAM13A, DBNDD2, CD86, STEAP3, TSC22D3, ATP2B1, DENND11, TPST1, AMPD3, AHI1, TIMP1, PKM, FGF11, JDP2, CSF2RA, LGALS8, ATF3, MAP3K9, ARHGAP22, PAK1, HTR4, ALOX5AP, CEP112, GLIPR2, DOP1B, SHFL, SERPINB1, HLA-DOA, CAVIN3, SOAT1, RPS6KA2, HLA-DMB, MKNK1, RELT, ABCA9, SLC39A8, TNFSF13B, TFEB, MS4A2, RELL1, ARHGAP26, CASS4, CTNND1, LCP2, FNBP1L, IRAK3, TBXAS1, CD58, LFNG, MMP25, TMSB10, CDC42EP4, IL2RG, LY86, TMEM144, CTSZ, CLIC2, CD207, ITGB2, GPR137B, S100A10, RGCC, BIN1, CD33, TLR4, PSTPIP1, CHST11, PLGRKT, NCOA7, ABCC1, TIPE2, PHACTR2, PIK3CB, AAGAB, CD63, MTFR1, PLVAP, NFAM1, SESTD1, DPY19L3, CMTM3, PBX4, LPCAT2, ALDH2, MIMS2, PSAP, TMEM223, LILRA6, ST7, NOCT, PARVG, ADGB, RNF125, CSGALNACT2, MYADM, MFSD6, RGS10, SLC2A13, CCNG2, C5AR1, EHD4, ASAP2, FCER1A, VASP, SYTL1, PLXDC2, ITPK1, CREB5, RAMP2, PYCARD, RP2, IPCEF1, FCRLA, SASH1, ALCAM, CIITA, PCNX1, DGKG, TENT5C, IGSF6, ADAM8, MBOAT2, CD9, GALNT3, GK5, CALM2, BAG3, LPIN1, MYO1E, ARPIN, ARHGAP9, ATXN1, PBX3, OTULINL, NCF2, IGF2BP3, SIRPB1, SLC8A1, TMEM150B, SIRPA, NUMB, TGFB1, RBPJ, PTAFR, PTPN22, TNS1, ABCA6, BCL2A1, GABBR1, SNX20, POLD4, SGK1, RHOC, SNTB2, SAMD9, ABR, DAGLA, PKIB, PEAK1, IL13RA1, ZC3H12D, VIM, ATP8B4, ACVRL1, KIAA0930, SLC6A6, PLD1, MRC2, PDE4D, CAPN2, CATSPERG, GM2A, JUNB, IRAK2, FRMD4B, RASA2, CADM1, CSF1R, CDC42BPA, SULF2, SMPD2, NHSL1, EPB41L2, ITGA5, SIGLEC5, SQOR, SPON2, YBX3, KLF2, TXNIP, SLC7A11, SYNGR2, FOS, HSPB1, DENND4A, IQCE, TRAK1, NDRG2, KLF9, BCAR3, SLCO3A1, NCKAP5, PPM1J, NAPSA, MCU, ARHGAP6, TNFRSF1A, TNFRSF10A, SLC22A15, PDE4A, CRYBG3, GAB2, CYP2S1, LPXN, CHPT1, KCP, DAGLB, BCAT1, NIBAN1, PTCH1, DACH1, LPCAT1, TEC, TMEM273, VASH1, CD83, GLB1, PLXNB2, IFI30, SYNE2, RIN3, LIMK1, SYTL3, FCGR2B, ADAM28, PRDX6, MOV10
Column: Table2.xlsx-Supp_Fig_7C-D_Baillou_et_al-Unnamed_19

Paper: PMC12606228 (part 9 of 13)
